Paper: PMC12530873
Source: Rummagene, which extracts columns of genes from supplementary tables. Genes are given as human symbols even where the study used another organism, and not in the table's order.

Column: ECE3-15-e72279-s001.docx-0-Events
Genes (6): C2, C3, C4A, C5, C6, C7
